Source: Rummagene, which extracts columns of genes from supplementary tables. Genes are given as human symbols even where the study used another organism, and not in the table's order.

Genes (80): CDC20, CCNK, CDK4, MKI67, KIF23, TFDP1, E2F1, MDM2, FEN1, TP53, CDCA5, DNA2, CCNA2, CENPA, CDK9, BUB1, KIF20A, CDK1, NEK2, RBX1, LIN9, RFC2, MCM4, RBL1, CCNB2, CCNF, DKC1, KIF2C, RFC3, BRIP1, SMC3, STAG2, CDC25C, AURKA, UBE2C, SKP2, TUBG1, AURKB, FOXM1, CCNT1, RRM2, CDK2, CCNE1, RFC4, PCNA, WEE1, CCNE2, RAD51, TOP2A, SFN, CDCA8, MYBL2, TPX2, E2F2, SKA1, GTSE1, LIG1, POLE, CDC25A, MCM2, CDKN1A, NCAPG, BUB1B, CLSPN, HJURP, CDK6, TTK, CCND1, CCNB1, RB1, PLK1, RPA3, COP1, WRAP53, NUF2, CCND2, PRIM1, CDKN2A, RUVBL1, EXO1
Column: 41698_2025_1158_MOESM3_ESM.xlsx-MCL_MATCH_gene_set-CDK; 41698_2025_1158_MOESM6_ESM.xlsx-Tumor_360_gene_set-Cell_Cycle

Genes (19): PSMB2, RPN2, RPN1, UBE3A, PSMB4, PSMA2, PSMA1, PSMA4, PSMA5, PSMB1, PSMA7, PSMB7, PSMB6, PSMB5, PSMA6, PSMA3, UBE2A, UBA1, PSMB3
Column: 41698_2025_1158_MOESM3_ESM.xlsx-MCL_MATCH_gene_set-Proteasome

Genes (198): BCL2L13, ITM2B, GPD1, ATP1B1, ADAM11, TNFRSF21, ELK4, RGL1, TNFRSF1A, PLAC9, SBF2, ACSL1, PPARG, SLC12A7, S100A4, TENM4, OXSM, SURF4, GATA3, PAX9, PLA2G2C, PDLIM1, TYMS, SLC44A4, AKR1A1, GNG12, BDKRB1, UGCG, CTSB, LPL, IGFBP4, P4HA1, ZIC1, INTS7, POSTN, HMOX1, VCAM1, DBNDD2, RASA4, PEA15, ITM2C, CCL2, S100A9, YWHAG, AXL, LAP3, KLF17, P4HA2, CADM1, B3GALT6, ZAP70, AHRR, CFP, SLC10A6, PRSS58, MGST1, CTNND2, FECH, PINK1, IL2, LEPROT, CYSTM1, CD14, VNN2, ITK, HFE, TRAF1, TULP1, RNPEP, SLC6A4, KRT20, CKB, GPX1, COL19A1, IL1A, SOX7, ATP1B3, TNFRSF9, NBN, SLC25A53, TUFM, TYRO3, HOXC6, BDNF, DNAJB9, CLEC4A, AKR1B15, NME4, SLC29A1, EPAS1, HNRNPLL, UBD, PAM, DAGLB, TXK, FLOT1, FHDC1, SC5D, DYNLL2, RIT1, TGFBI, COX5A, S100A8, GINM1, TSPAN4, TH, ENPP1, EPO, RAB3IL1, PTPRO, HSD3B7, CD160, CTDP1, S100A5, GALNT3, MAPK13, PALD1, GBP7, MSX2, NEUROG1, CORO1C, UGP2, NAV1, DHCR24, PAQR7, GLRX, HBB, GNRHR, COL14A1, ARRB1, ARHGAP39, GKAP1, ICOS, AGAP3, PTER, ST3GAL4, IRF6, TNNI1, ABCG2, SOCS2, PHLDA2, H3-5, GPAT4, FLT3, ENAM, DPYSL3, HP, NES, AURKA, KHK, GABBR1, SLC8A1, ACKR3, YWHAE, CA1, ENPEP, PTGS1, MAP7D1, ACTN1, CHMP4B, DAPK2, COMT, TRAF2, GATM, NCOA4, GOLIM4, IL18, ATP6V1G1, NRSN1, ATP6V1E1, WLS, ZNFX1, AQP8, SLCO5A1, ADRA1A, CPD, TMEM141, SERPINB6, SLC32A1, CCL19, IDH2, SPP1, NFIX, SPIC, C19orf73, CMBL, CPQ, LY6D, DMTN, THBS1, PSAP, PLXNB2, PRDX1, ATP6V1A, CASP3, PRKCA, MATN2, CELF4
Column: 41698_2025_1158_MOESM3_ESM.xlsx-MCL_MATCH_gene_set-BTK

Genes (48): PLK1, IDH1, LAMTOR1, CDC25A, PRDX1, SLC2A1, EIF4EBP1, SORD, CXCR4, AKT1S1, ITGB2, BUB1, EGLN3, SLC7A5, GSR, STIP1, RRM2, LAMTOR5, TUBG1, LAMTOR2, SQLE, TPI1, EIF4G1, ERO1A, UCHL5, ACSL3, RPTOR, LAMTOR4, ALDOA, MTHFD2, RRAGC, HK2, MTOR, CACYBP, AURKA, RICTOR, BHLHE40, PDK1, ELOVL5, LDHA, SLC1A5, MCM4, PGK1, GMPS, MCM2, XBP1, SQSTM1, CCNF
Column: 41698_2025_1158_MOESM3_ESM.xlsx-MCL_MATCH_gene_set-mTOR; 41698_2025_1158_MOESM6_ESM.xlsx-Tumor_360_gene_set-mTOR_Signaling

Genes (20): PIK3R2, ATF4, AKT3, PIK3CD, PIK3R4, PRKCA, PTEN, ATF2, EIF4EBP1, CREB1, PIK3R1, AKT1, GSK3B, PIK3CB, AKT1S1, PIK3R3, AKT2, PIK3R5, PIK3CA, PLEK2
Column: 41698_2025_1158_MOESM3_ESM.xlsx-MCL_MATCH_gene_set-PI3K-Akt; 41698_2025_1158_MOESM6_ESM.xlsx-Tumor_360_gene_set-PI3K-Akt_Signaling

Genes (48): DAPP1, RHOA, CYTH1, PLEKHA2, FGR, INPPL1, ZAP70, FOXO3, PTEN, ITK, YES1, PLEKHA1, BLNK, HCK, PIK3CG, PIK3R5, RAP1A, PIK3CB, CYTH3, LAT, PIK3R3, CYTH2, PDPK1, KRAS, ADAP1, PIK3R1, PIK3CD, SGK1, PIK3R2, HRAS, ARF6, PLCG1, PIK3CA, ARF5, BTK, PLCG2, HSP90AA1, LCK, SYK, ARAP3, ARF1, LYN, RAC1, SRC, FYN, NRAS, PIK3R6, BLK
Column: 41698_2025_1158_MOESM3_ESM.xlsx-MCL_MATCH_gene_set-PI3Kα

Genes (70): INPPL1, PLEKHA2, FYN, PDPK1, SRC, ARF5, ITK, PIK3R5, CAMK1G, PLCG1, PPP3CC, HCK, PTEN, CALM3, NFATC1, LAT, NRAS, BLK, PLCG2, ZAP70, IGF1, LYN, YWHAH, CABIN1, MAPK14, YES1, HRAS, FGR, HDAC5, SGK1, ARAP3, PPP3CB, INSR, KRAS, CAMK1, PLEKHA1, PIK3R1, CYTH1, PIK3R6, MAPK7, CYTH2, PIK3CD, SYK, IGF1R, MAP2K6, PIK3CB, CYTH3, PIK3CA, AKT1, FOXO3, CALM2, ARF6, NFATC2, CALM1, PIK3CG, MYOD1, ADAP1, HSP90AA1, BLNK, PIK3R2, ARF1, BTK, PPP3CA, RAP1A, AVP, PIK3R3, RHOA, DAPP1, RAC1, LCK
Column: 41698_2025_1158_MOESM3_ESM.xlsx-MCL_MATCH_gene_set-PI3K_HDAC

Genes (105): ADCY2, TNFRSF1A, UBE2D3, RIT1, VAV3, AKT1, MAP2K6, NFKBIB, FASLG, GNGT1, PLCB1, HSP90B1, PRKAG1, TBK1, PAK4, PIN1, ARPC3, GNA14, PTEN, TIAM1, RAC1, CLTC, AKT1S1, NOD1, SFN, SLC2A1, GRK2, CALR, MKNK1, ATF1, PIK3R3, CDK2, PTPN11, GRB2, AP2M1, CAB39L, ARF1, RALB, MKNK2, PFN1, CDKN1B, DDIT3, MAP2K3, PRKAR2A, CDKN1A, MAPKAP1, ACTR3, YWHAB, TRAF2, GSK3B, THEM4, FGF6, TSC2, PRKAA2, HRAS, DAPP1, ACTR2, SLA, LCK, PDK1, EGFR, STAT2, MYD88, NCK1, E2F1, ITPR2, PPP2R1B, MAPK1, CSNK2B, FGF17, CFL1, TRIB3, IL4, CXCR4, IRAK4, RPS6KA3, CDK4, PLA2G12A, PIKFYVE, RPTOR, PITX2, MAP3K7, MAPK9, ACACA, CDK1, IL2RG, RIPK1, UBE2N, EIF4E, PRKCB, PPP1CA, NGF, MAPK8, RAF1, PLCG1, ARHGDIA, ECSIT, MAPK10, DUSP3, SMAD2, FGF22, CAB39, CAMK4, RPS6KA1, SQSTM1
Column: 41698_2025_1158_MOESM3_ESM.xlsx-MCL_MATCH_gene_set-PI3K_mTOR

Genes (25): MAP2K6, PIK3R1, PPP3CC, INSR, MYOD1, IGF1R, NFATC1, MAPK7, CALM3, PIK3CG, IGF1, CAMK1, CALM1, MAPK14, AKT1, NFATC2, PPP3CB, CALM2, AVP, CABIN1, YWHAH, PIK3CA, HDAC5, CAMK1G, PPP3CA
Column: 41698_2025_1158_MOESM3_ESM.xlsx-MCL_MATCH_gene_set-HDAC

Genes (22): BLK, BCL2, AKT1, AKT3, FCRL2, LILRB3, CR2, VAV3, CHP1, BCL2A1, MALT1, CD19, BANK1, SPIB, BAX, NFAT5, CHUK, MS4A1, PIK3AP1, BCL2L1, STAP1, CD22
Column: 41698_2025_1158_MOESM3_ESM.xlsx-MCL_MATCH_gene_set-BCL-2

Genes (15): TRAF6, CYLD, BCL2A1, CARD11, JUNB, NFKBIE, N4BP1, IL6, BTK, BIRC3, BCL10, PRRT2, SYK, IL10, MALT1
Column: 41698_2025_1158_MOESM3_ESM.xlsx-MCL_MATCH_gene_set-MALT1

Genes (87): CEP72, CSNK1E, ODF2, YWHAE, PRKACA, ACTR1A, CNTRL, TUBB, TUBB4A, PCNT, RAB8A, CETN2, AKAP9, DCTN2, NINL, DYNLL1, HAUS3, CEP43, FBXW11, CEP41, YWHAG, HAUS7, AURKA, CEP164, CEP78, PPP2R1A, TUBA4A, HAUS2, HAUS8, CDK5RAP2, CKAP5, SSNA1, CEP250, HAUS5, CUL1, CLASP1, PLK1, NDE1, BORA, TUBB4B, BTRC, CEP131, CCP110, CEP76, NEDD1, UBC, ALMS1, SFI1, DCTN3, PPP1CB, SDCCAG8, RPS27A, SKP1, CEP135, CCNB2, CEP290, CEP192, PPP1R12A, CPAP, PAFAH1B1, TUBA1A, CCNB1, UBA52, PPP1R12B, NEK2, OPTN, TUBG1, PRKAR2B, CEP152, DCTN1, UBB, HSP90AA1, DYNC1I2, CEP57, CSNK1D, CDK1, MAPRE1, HAUS4, PLK4, AJUBA, CEP70, OFD1, PCM1, HAUS1, CEP63, DYNC1H1, HAUS6
Column: 41698_2025_1158_MOESM3_ESM.xlsx-MCL_MATCH_gene_set-PLK1

Genes (36): CUL1, MAML2, DLL3, TCF7L2, JAG1, NOTCH1, HEYL, WNT2, ARRB1, DTX2, SAP30, NOTCH3, PRKCA, PPARD, FZD1, DTX4, FZD5, NOTCH2, ST3GAL6, APH1A, HDAC1, KAT2B, HES1, FBXW11, SPEN, RBX1, CCND1, LFNG, DLL1, DTX1, KAT2A, SKP1, PSEN2, WNT5A, PSENEN, FZD7
Column: 41698_2025_1158_MOESM3_ESM.xlsx-MCL_MATCH_gene_set-Notch

Genes (47): AKT3, EIF4EBP1, MKNK2, KLK2, AKT1S1, PIK3R5, PIK3CD, PDGFRA, GSK3B, ITGB1, EGFR, DPM2, HRAS, PIK3CB, ELK1, PRKCA, AKT1, IGF1R, ATF4, PIK3R4, MYC, SOS1, STAT3, RAF1, RPS6KA5, PPP2CA, PTPRR, MAPK1, PIK3R1, MAP2K1, PTEN, MKNK1, NGFR, ATF2, PIK3CA, PIK3R2, NGF, GRB2, MAPK3, GNAS, SHC1, PIK3R3, AKT2, CREB1, PLEK2, RPS6KA1, MAP2K2
Column: 41698_2025_1158_MOESM3_ESM.xlsx-MCL_MATCH_gene_set-AKT_ERK

Genes (59): NFKB1, ZAP70, CD14, CFLAR, BIRC3, TNF, NFKBIA, RIPK1, RELA, LCK, NFKB2, IKBKB, TRADD, PRKCB, CCL21, CCL4, PTGS2, TNFSF13B, MAP3K14, MYD88, TLR2, IL1A, REL, LAT, PARP1, IL1R1, BTK, MAP3K7, TRAF6, TNFSF11, TNFRSF1B, TLR4, TNFAIP3, TNFSF14, BCL2L1, TAB1, CD40, LTA, PLAU, TRAF1, TNFRSF1A, CCL13, CD40LG, CARD11, SQSTM1, CHUK, RELB, CCL19, LTB, LTBR, FADD, LY96, IKBKG, TRAF2, PLCG2, ICAM1, SYK, LYN, BCL2A1
Column: 41698_2025_1158_MOESM3_ESM.xlsx-MCL_MATCH_gene_set-NF-κB_NIK

Genes (191): BRCA1, TNFSF11, CDC27, TRAF1, CDC23, FBXO4, CD40, DDB1, CUL7, RCHY1, ITCH, MDM2, PML, ANAPC4, UBE2I, VHL, SQSTM1, LYN, CBLB, CARD11, RELB, UBE4A, UBE2QL1, KEAP1, SKP1, CUL1, CHUK, UBE2F, UBE2D1, RBX1, ANAPC2, CD14, TRAF6, SAE1, HERC1, SYVN1, TNFSF14, CBLC, ANAPC1, RIPK1, PIAS1, STUB1, MAP3K1, UBE2D3, PRKCB, SKP2, MYD88, SOCS3, CCL13, UBE2D2, TRAF2, ELOB, UBE3C, CUL4B, FADD, XIAP, UBE2J1, LY96, RNF7, NFKB2, PIAS2, TRIM32, LCK, IKBKG, CUL5, UBE2O, ANAPC11, UBE2W, UBE2G1, UBE2L6, IL1R1, UBE2S, CUL3, CDC34, TAB1, PRKN, CFLAR, NFKB1, PRPF19, CDC20, LTA, FBXO2, BCL2L1, CBL, ANAPC5, CCL21, NEDD4, HERC4, SMURF1, UBE2E3, UBE2U, FBXW7, COP1, TNFRSF1B, DET1, UBE3A, AIRE, BCL2A1, SYK, UBA3, MGRN1, UBE2E2, LTB, NHLRC1, KLHL13, UBE2C, REL, UBE2G2, RHOBTB2, PIAS3, DDB2, CUL4A, UBE4B, MAP3K7, UBE3B, PLAU, ZAP70, RELA, ANAPC13, TNFRSF1A, CCL19, CDC16, TRADD, CUL2, MID1, BIRC6, UBE2Q1, FZR1, KLHL9, BTK, TNFAIP3, ELOC, ANAPC7, UBA2, UBE2B, UBOX5, PTGS2, UBE2A, TNFSF13B, FBXW8, WWP1, FBXW11, ANAPC10, FANCL, UBA7, CCL4, BIRC2, UBE2J2, UBE2R2, IL1A, NEDD4L, TLR4, BTRC, PARP1, PLCG2, UBA6, ERCC8, CDC26, UBE2L3, MAP3K14, UBE2K, IKBKB, HUWE1, BIRC3, UBE2M, TRIP12, UBA1, WWP2, TLR2, HERC2, HERC3, LAT, UBE2NL, UBE2Z, SOCS1, PPIL2, NFKBIA, UBE2E1, TNF, UBE2H, UBE2N, LTBR, ICAM1, SIAH1, UBE2D4, UBR5, SMURF2, UBE2Q2, CD40LG, PIAS4, TRIM37
Column: 41698_2025_1158_MOESM3_ESM.xlsx-MCL_MATCH_gene_set-NF-κB_Ubiquitin_Proteasome

Genes (13): PRDX3, PRDX1, TXN, TXNRD1, SELENOT, TXNRD2, PRDX4, PRDX5, SELENOF, TXNRD3, PRDX2, TXNDC2, NXN
Column: 41698_2025_1158_MOESM3_ESM.xlsx-MCL_MATCH_gene_set-Thioredoxin_reductase

Genes (198): POR, SLC25A20, SLC25A4, ALDH6A1, ACAA2, MRPL11, ATP6AP1, TIMM9, NDUFS1, NDUFS3, ISCU, CASP7, IDH1, TIMM13, MTX2, UQCRC1, SLC25A3, COX7A2, ISCA1, PDHA1, ATP5MC1, TCIRG1, CYB5R3, SDHA, NDUFV2, MRPS15, FDX1, LDHA, HTRA2, CS, NDUFA8, ETFB, NDUFS2, MRPS12, VDAC3, LRPPRC, NDUFA3, TOMM22, COX7B, PDHX, ATP6V1G1, MAOB, UQCRC2, ATP5MC3, COX4I1, NDUFC1, MRPL15, NQO2, SUPV3L1, DECR1, MDH1, TIMM50, ATP5PF, ATP6V1C1, ACAT1, NDUFS7, NDUFC2, SLC25A5, ALAS1, BCKDHA, SDHC, OXA1L, COX6A1, BAX, NDUFS8, MRPS22, SLC25A6, DLAT, COX11, ATP6V1H, COX7C, SDHD, GPI, MDH2, IMMT, NDUFA1, ACADM, ATP6V1E1, ATP6V1F, ATP5MC2, MFN2, ECHS1, OPA1, UQCRH, CPT1A, PHB2, NDUFS4, UQCRB, PDHB, PMPCA, FXN, ATP5PO, ECI1, NDUFB5, LDHB, NDUFA5, ATP5F1D, NNT, NDUFV1, TOMM70, NDUFB1, SDHB, SUCLA2, HADHA, COX17, ACO2, COX15, ATP5PB, ATP5PD, SURF1, CYCS, NDUFB6, DLST, OAT, TIMM10, NDUFA7, COX10, ATP5F1B, MGST3, COXFA4, RHOT2, VDAC1, NDUFAB1, IDH3A, SUCLG1, SLC25A11, PDP1, NDUFB7, PRDX3, ETFA, NDUFB2, GLUD1, OGDH, HADHB, HCCS, TIMM17A, ATP5MF, DLD, IDH2, COX7A2L, CYB5A, ACADSB, IDH3G, COX5A, GRPEL1, NDUFA6, RHOT1, ATP6V0C, BDH2, NDUFB4, IDH3B, COX8A, MRPS11, ATP5F1A, ECH1, ATP1B1, FH, ATP5F1E, ETFDH, ACADVL, COX5B, AIFM1, MPC1, MRPS30, NDUFB8, COX6B1, ATP5ME, GOT2, UQCRFS1, NDUFB3, NDUFS6, RETSAT, HSD17B10, UQCR11, ATP5F1C, MTRR, MRPL35, ATP5MG, ATP6V0E1, MRPL34, ATP6V0B, GPX4, PHYH, HSPA9, MTRF1, VDAC2, PDK4, SLC25A12, COX6C, CYC1, ATP6V1D, NDUFA2, NDUFA9, AFG3L2, POLR2F, UQCR10, UQCRQ, TIMM8B
Column: 41698_2025_1158_MOESM3_ESM.xlsx-MCL_MATCH_gene_set-OXPHOS

Genes (47): CD19, CD4, PTPRC, FOS, CD27, PDCD1, CD40LG, ITK, LAT, VAV1, ZAP70, JUN, CD86, NCK1, ADORA2A, CD8A, NFATC2, PDCD1LG2, PTPN6, IFNG, CARD11, CD80, CD247, CD40, HAVCR2, PAK2, TNFRSF18, TNF, CTLA4, CD8B, CD3G, CD28, CD3D, ICOS, LAG3, CD276, GRAP2, CD6, LCK, CD3E, IL10, CDK4, CD274, TRAT1, TNFRSF9, TNFRSF4, TIGIT
Column: 41698_2025_1158_MOESM3_ESM.xlsx-MCL_MATCH_gene_set-CAR_T

Genes (28): ADIRF, IGFBP6, HEXIM1, INHBB, H2AC18, FTL, INTS6, CDKN1A, CCND1, RABAC1, ZBTB4, PTGDR, IL13RA2, LRMDA, TIMP1, CLIP3, BRD2, IL1RN, FCGRT, RNF113A, KMT2A, IER3, UBB, H2BC21, FUS, ADM, POLR2A, SNX12
Column: 41698_2025_1158_MOESM3_ESM.xlsx-MCL_MATCH_gene_set-MDM2

Genes (24): XRCC1, TNKS2, POLA1, CNOT12, POLA2, BRCA1, PTEN, PALB2, MCL1, PARP4, PARP6, RELA, BRCA2, TNKS, PARP1, TERF1, TIPARP, PARP2, TP53, PARP3, APTX, GRB14, ZNF423, MYBL2
Column: 41698_2025_1158_MOESM3_ESM.xlsx-MCL_MATCH_gene_set-PARP

Genes (43): TRAF3, TNFRSF1A, RELA, PRKDC, TNF, TRADD, PAK2, CHUK, MAP3K1, MAPK8, FADD, ELP1, TRAF2, LMNA, MAP3K7, BAG4, DFFA, MADD, MAP3K14, TNFAIP3, TANK, LMNB1, CASP2, IKBKG, DUSP1, TRAF1, NFKB1, IKBKB, TNFRSF1B, NFKBIA, LMNB2, PAK1, RIPK1, MAP2K4, CASP8, RB1, DFFB, CASP3, PARP1, SPTAN1, JUN, CRADD, ARHGDIB
Column: 41698_2025_1158_MOESM3_ESM.xlsx-MCL_MATCH_gene_set-TNF_Apoptosis

Genes (41): GZMK, EGLN3, GZMH, BUB1B, IL2RB, SQLE, DLL3, ENTPD1, SLC1A5, STING1, GRAP2, EOMES, RAD54B, CTSW, FANCA, ITPR3, DNMT1, CCL5, CD247, CXCL10, IL7R, NKG7, GNLY, NCR1, CD68, GZMA, UBE2C, BRIP1, LTB, RB1, CSF1R, STAT4, CD4, KLRB1, KLRD1, CCNE1, KLRG1, CDK2, MKI67, E2F2, B4GALT1
Column: 41698_2025_1158_MOESM4_ESM.xlsx-DEG_summary-upperSymbol

Genes (767): CCL19, CD19, ALDOA, EXO1, OAS2, MNDA, CCR2, TJP1, KAT6B, SKP2, BRMS1, SOCS1, CHD2, GNAI3, COL4A1, PHB1, CD68, KDR, CDH5, CD3D, OAS3, ITGAV, TEAD2, RIMKLB, ACKR2, RNF111, ITGA11, CD163, PDCD1LG2, ADM, CCNE2, MAPK8, SNAI2, BUB1B, CCNE1, CD247, EGF, PFKP, DOCK2, CD34, BLM, ITK, STIP1, WASF2, SP140, IL7R, RIMS2, XRCC2, SIGLEC9, CD79B, GRHL2, RFC4, NEIL3, MLH1, TNFSF11, SOS1, JAK3, BCL2A1, PTPRC, RB1CC1, CD84, ANGPT2, TERF2IP, TNFRSF18, TP53, PTCH2, CCNF, SETBP1, FGFR2, FPR1, WNT5A, MALL, LAT, PDK1, SDC1, FCAR, STAG2, LYN, NCF1, PRKCB, PMAIP1, RB1, COL4A2, IL22RA2, CCNB2, KIR3DL2, ASXL2, MYD88, EOMES, NCR1, LAMB1, FLT1, CD47, ITGA1, ROCK2, RAD54L, CD274, CYBB, PAK2, BYSL, KDM5A, TNS4, JAK1, SF3B1, TFDP1, SQLE, TIMELESS, ARID2, CHMP2A, PARVA, KDM6A, FZD8, TGFB2, TERT, CDH1, TMPRSS2, GZMK, TOP2A, KIF2C, CCR1, NF1, EIF4EBP1, PDPK1, NCOA2, IL11, VWF, E2F2, ESRP2, SPHK2, EHHADH, CD22, HSPB1, NCAPG, KMT2D, MAFG, FOLH1, POU5F1, SFN, ENTPD1, FASTKD4, THBS1, IL4R, PRKCA, WWC1, ITGB8, JUN, CSF3R, AKT2, AKT1, ACOT12, TCL1A, EPCAM, PRDX2, SELL, CDC25A, CD40, FBN1, MCL1, NANOG, MKI67, HDAC1, ARID1A, PRDX1, FZD1, SMC3, CXCR2, FANCD2, NKX3-1, SETD2, CD80, TOX2, IRF1, MSLN, NEK2, H2AX, NCOR1, RFC2, ENTPD2, FOXP1, TTK, KIF23, MAPK3, SUPT16H, MYL9, VCP, ICOS, DTL, ITGB6, LILRB2, ABCG2, CCL4, SQSTM1, PTPN6, SHH, FASLG, CPA3, TNF, ACTG2, PIK3CA, ITGAM, OSMR, PTGS2, IKBKG, CA9, CD209, CDKN2A, COL6A1, SNAI1, MST1R, HAVCR2, LOX, EIF4G1, ATXN7, EIF2AK3, IFNAR1, OSM, CEACAM1, CCR4, LY96, CXCL10, CCL2, ITGA5, HGF, CCND1, LAMTOR1, BUB1, GREM1, COP1, NFATC2, HDC, CDH11, AXL, JMJD1C, TLR3, ATF7IP, CD3E, CARD11, TNFRSF17, BRCA2, PLCB3, HRAS, CTNNA1, SERPINB5, PKM, UCHL5, MET, RBX1, PA2G4, PDGFB, CASP3, FANCI, CCND2, IGF1R, AGO2, WEE1, YAP1, ARG1, IL6ST, CD40LG, PPAN, CREB1, BCL2, PLA2G4A, TXN2, PSMB7, GSK3B, CBX2, LAIR1, RAD51, SPINT1, PTGER1, CXCR6, CGAS, CCS, CDCA8, RBBP5, TLR4, CD14, ESR1, LTBP1, FGFBP1, TRAF2, BAX, DOCK1, CTLA4, STAP1, BMPR1A, IL10RA, MTOR, GRAP2, TAP2, PDCD1, TBX21, IDO2, ITGB5, ABL1, EPC1, LCK, TPI1, TNFSF14, SPDEF, GTSE1, LAMTOR2, CAV1, PFKFB3, TNS1, TNFSF8, KIT, GZMA, MSH2, ADORA2A, B4GALNT1, RICTOR, CCL13, LCN2, CD44, BAD, IL2RB, ATOX1, TIGIT, ZAP70, IL10, ESRP1, PLEK2, SIGLEC5, CCNT1, C3AR1, SERPINE1, OAS1, MMP9, STAT4, IL15RA, JAG1, PRIM1, TSPAN1, CDK6, IDH1, S100A12, SSRP1, GLUD1, TET2, TNFRSF9, CD276, ATR, SACK1A, AMOTL2, FMOD, TOX, CCNA2, IL21R, PLCG2, MUC16, TRAT1, HLA-C, COL6A2, GLUL, ITPR1, FGF7, BRCA1, RRAGC, MCM4, NFKB1, ITGA8, MAML2, CTNNB1, HJURP, LAMB3, IL6, COX5B, CFLAR, MLANA, HMOX1, NSD1, HLA-A, LMNB1, FGFR3, ICAM1, CXCR4, AIMP2, SMS, KIR2DL4, FRMD6, NOS3, CDK12, FOXM1, KIF20A, HK2, CDK9, KLRB1, ZMYM2, CRK, TP73, MAP3K14, PDGFRA, PNOC, AGO4, SORD, CDC25C, CHEK2, STK4, MCM2, TPD52, LAMTOR5, MAP3K7, PTGER2, AURKA, PTGER4, ITGAL, CCL5, RAD54B, GPNMB, EDN1, IL15, CCR7, VEGFC, MLST8, LAMA4, SLPI, IL27RA, INHBA, PIK3CD, CDKN1A, ATP7A, APC, GZMB, CCNB1, RAD51AP1, CLOCK, HLA-B, MX1, HLA-DQA1, TNFRSF4, CD33, RRM2, EGFR, KMT2A, CALML3, GALNT3, CTNND1, SAV1, HSD11B1, KLRK1, RELB, HLA-DRB1, SLIT2, ARID1B, ITGB2, XBP1, NCF2, GSTM4, IFNG, PIK3R2, DICER1, IL2RG, TGFB3, PGK1, KAT6A, MS4A1, SPEN, SKIL, TUBG1, PBRM1, IDH2, LIG1, KPNA2, CACYBP, MAP2K1, FOXA1, CPT2, MGA, MTHFD2, SOX2, FOXP3, THBS2, PRDX6, PGF, IL12B, KLK4, DLL3, ADH1A, CD28, LAMA2, ITGAX, SH3PXD2A, NCK1, RRAS2, NME1, TAP1, ESR2, FANCA, RASA1, LTB, PARP2, TGFB1, IGFBP3, TAPBP, NFE2L2, CDK2, ATG101, PSMB9, IRF7, PARD3, FSTL1, CCR5, MYBL2, GABARAP, TRRAP, LRRC32, ALK, BRIP1, IL9R, SIRPA, MEF2B, AKT3, KLF5, FBLIM1, LATS1, IQGAP1, BIRC5, NBL1, PTCH1, ARID4A, SOCS3, ATF2, BCAP31, FEN1, PRF1, TOX3, CLSPN, CXXC5, CENPA, CD27, EPAS1, RBL1, SLC7A5, RFC3, SREBF1, STK3, KLRD1, VEGFD, MDM2, GABPA, ATF4, NDUFA2, MAPK1, NOS2, KAT2B, BTK, MYC, MAPK14, WWTR1, AR, ABCC1, LAMC1, IL12RB1, KRAS, STAT1, ABCC4, CDC20, IFNGR2, NUDT2, E2F1, FGFR1, KEAP1, CD300A, IFNA1, TEAD1, COL6A3, LAMTOR4, GNLY, ERN1, VEGFA, FCRL2, LAG3, IDO1, ITGB1, LTBR, KLK3, P4HA2, DKC1, KIR2DS4, EZH2, GSR, TNFSF13B, TEK, HCK, ELOVL5, SYK, TOX4, CD4, LAMC2, CTSW, NKG7, KRT16, IFNAR2, GLUD2, PARP1, ERBB2, BANK1, B4GALT1, FOS, FZD4, FZD7, NDUFB1, SPINT2, KIR2DL3, TYROBP, CDCA5, KDM3B, PIK3R4, PTGER3, CCL21, JAK2, DCN, BCL2L1, POLE, IL3RA, STING1, CDCP1, MS4A4A, DNMT1, CDK1, RAC3, PSMB10, DNA2, BHLHE40, CD53, SH2D1A, TCOF1, GRB7, ASH1L, RET, MAGEC2, SMAD7, NRAS, WRAP53, CMKLR1, FLT3, ATM, PIK3CB, CSF1R, VEGFB, TGM2, PIK3R1, TRAF1, CREBBP, B2M, CYFIP1, GPT, PRKACA, PDGFRB, BIRC3, CD8A, NFAM1, CXCL11, ATG4B, MUC1, RUNX1, CEACAM3, RPTOR, PIK3R3, ERO1A, STAT3, EGLN3, BLK, GMPS, TNFAIP3, CD244, HIF1A, PCLAF, EP300, KDM1A, TGFBR2, CD86, CD8B, PARP3, TRAF6, LDHA, TCF7, BRAF, ADORA2B, SOX7, PIK3R5, CD3G, SKA1, CDK4, SPIB, FLT4, IRF4, GZMH, LTA, MYB, PTEN, ROCK1, NUF2, CD38, DUSP6, AKT1S1, SIN3A, KLK2, HUWE1, FAS, KIR3DL1, TPX2, CCNK, IL2RA, ITGB3, SLC2A1, HLA-E, TXN, KLRG1, LIN9, PLAU, SRC, SLC1A5, ACKR3, ABI1, ATG2B, AURKB, ACSL3, CHUK, JUP, ARID4B, VAV1, SMO, RUVBL1, TXNRD2, MS4A2, SOD1, RPA3, P4HB, PDLIM5, ATRX, CSF2RB, UBE2T, EME1, RAF1, IL7, NOTCH3, MAGEC1, CHEK1, ALDH1A3, UGDH, GPX1, KRT17, CD6, CHD8, BMPR2, NFKB2, REL, MAP2K2, MAPK13, S1PR1, ERBB3, TLR2, IRF3, FBLN2, ZEB1, ITPR3, CXCL9, NT5E, SRM, UBE2C, PCNA, PLK1, CSF2RA, HMGA1
Column: 41698_2025_1158_MOESM5_ESM.xlsx-Gene_counts_FC-upperSymbol

Paper: PMC12639073 (part 1 of 2)
